Paper: PMC9179965
Source: Rummagene, which extracts columns of genes from supplementary tables. Genes are given as human symbols even where the study used another organism, and not in the table's order.

Column: ijerph-19-06421.nxml--Scheme
Caption: the better the scheme is. The relevant values of each scheme are shown in **Table 7**  The dPET, ΔdPETW, ΔdPETS, and ΔPET values of each simulation schemeS1S2S3S4S5S6S7S8S9S10S11S12S13S14S15S16S17S18S19S20S21S22S23S24S25
Genes (13): RPS18 RPS20 RPS21 RPS16 RPS13 RPS5 RPS23 RPS24 RPS25 PSMD1 RPS19 RPS15 RPS17
